Paper: PMC7973385
Source: Rummagene, which extracts columns of genes from supplementary tables. Genes are given as human symbols even where the study used another organism, and not in the table's order.

Column: main.nxml--Gene_Symbol
Caption: in severe cases than mild ones and their symbol and function is described in **Table 3**  Details of the genes differentially expressed in preeclamptic patients (mild and severe) as compared to controlsACVR1BADAM-17AIFM3CDKN1CCASP8AP2COX10E2F3EFNA1EFNA3FOXA1HOXA1HOXA9ISCUKCMF1NR4A2PTPN2RAD52THSD7A
Genes (17): ACVR1B AIFM3 CASP8AP2 CDKN1C COX10 E2F3 EFNA1 EFNA3 FOXA1 HOXA1 HOXA9 ISCU KCMF1 NR4A2 PTPN2 RAD52 THSD7A

Column: mmc1.docx-0-C12orf34
Caption: Multimedia component 1
Genes (6): DDAH1 KLF12 MIGA2 PPTC7 SYNGAP1 ZNF462
